Source: Rummagene, which extracts columns of genes from supplementary tables. Genes are given as human symbols even where the study used another organism, and not in the table's order.

Genes (9): LATS2, TEAD2, LATS1, TEAD3, TEAD4, MOB1A, MOB1B, YAP1, TEAD1
Column: SCI2025-5105796.nxml-Table_3-Genes

Paper: PMC12274096
